Paper: PMC10915630
Gene lists read by software from the paper's tables and supplementary files (Rummagene). Names were converted to human gene symbols, whatever the organism studied; row order is not kept.

Column: mmc3.xlsx-Hyper-phosphorylated-Gene_Symbol
Genes (2201): CDK7 FNBP1 PPP1R12A SYNRG GLYR1 TOM1L2 NSUN2 MNAT1 NUMBL GATA4 SECISBP2 DIAPH1 HDAC6 JPH1 ZNF292 KIF23 SSBP3 USP33 TRA2B CETN2 PHF1 ABLIM1 TOPBP1 CDC16 CDC7 SETD1A PABPC1 TTC1 DDB2 PRRC2B FSD1 ARID1A SMG7 MAPK8IP3 USP15 DVL2 NADK CAMSAP3 SIPA1L3 MTRR MKRN2 TCF3 TRPS1 HSPA1B ARFGAP1 KIF2C SRCAP PNN AVEN NBN SATB2 SRSF6 MTNAP1 BMPR2 KIF1B SNRPA1 MXRA7 PACSIN2 TRAFD1 NCK1 MEF2A AFDN DLGAP5 RPL37 PQBP1 HECTD1 ZFP36L2 COPA ZNF397 NACAD JUNB CCM2 DHX29 CNOT12 TRIM24 NUP93 UBR7 PDLIM3 MAX TCF25 PPP1R14B ADAR TTF1 RBM15B KRABD3 TRMT44 NUP153 USPL1 STK10 EEF2K RBM4 UTRN CHML HNRNPA3 RBM33 RBM19 TEPSIN UBE2M PPFIBP1 TAF10 KRI1 ZCCHC8 POLR1E PKMYT1 ZBTB21 MEA1 AFTPH CHEK1 AUP1 WASHC2C MBD3 RAI14 EIF2S2 ACIN1 MAP2 ANKRD52 PEAK1 INO80B TMF1 STUB1 ZGPAT UFD1 SPEN SMG6 ATF7IP HJURP ZC3H3 ESYT1 FHOD1 CEP131 SOCS6 ATXN3 SMC1A NDC1 NUP98 BDP1 GRIPAP1 PTPN23 IFT88 PIK3C2A GTF2F1 ZNF331 MVB12A TAF9B SENP3 SIX1 TC2N DDX27 SOWAHC FEZ2 ATAD2B KLF4 HMMR EXPH5 HEBP2 TCF20 API5 BCOR SACK1G TPPP DOCK1 TRA2A NCR3LG1 CKAP2L CCDC92 ZFHX3 PPP1R9B BLTP1 IFT22 NEK1 TIPIN CRACD PKN1 RFC1 SF1 ZNF687 USP13 PPP1R8 NFX1 HMGXB4 ENSA SSH3 MINK1 NR3C2 CHD4 RSRC1 RBM6 PPP1R14C PEX19 CKAP4 GIGYF1 TRMT1L ZNF592 FBXO46 VRK3 TTC28 SIPA1L2 IFT38 IP6K1 PLEKHA4 DPYSL3 CIRBP SLAIN2 KIF13A TUT4 U2SURP SND1 KIF3A ANK3 TLE3 CLASP1 CASK BCL6 SPAG9 PA2G4 DUT TSLIG2 DCUN1D4 ECT2 METTL2B LAMTOR1 PKN2 POGZ EIF2B4 EPS15 ZNF776 JMJD1C CDC26 SSB PHF3 ORC3 HAUS6 USP10 ARHGAP10 ADD3 SRRM1 MLXIP SMNDC1 UBAP2 MLLT1 PTPN2 RBM20 BACH2 PSD3 SAMD1 IWS1 RBM25 ZMIZ1 FOXS1 MAP4K4 DTNA CAD USP16 CCDC117 TANK H1-0 CALU MSL1 SOS2 ORC1 KNSTRN LUC7L2 NFATC1 ARL6IP6 ASCC2 SNAP23 MTMR3 ASAP1 MAPK7 EIF4A3 RPAIN RSL1D1 RBIS H1-10 JPT1 SOX4 PRPF31 GLI2 NFKBIE PDS5A LMNA SP1 EEA1 ZC3H12C DDX50 PRAG1 TTK PRKCD PPFIA3 SPAG7 EXOC3 GLCCI1 PHF21A NUP210 TCEA1 NECTIN2 PNMA8A DUSP16 HDGFL2 DEPDC7 BAG1 DSP SRSF12 GTF3C2 ARHGAP23 BAG2 RSBN1L EXO1 PAWR MRE11 KAT7 LIN28B ZNF501 BAG4 NSFL1C WAPL ZNF574 SENP6 PAGR1 SERF2 SH3PXD2A NUP107 SSX2IP CCAR2 BAZ1A TMEM209 PPP1R10 MAFG CEP192 LRSAM1 ELK1 TPR TMEM115 SLTM SLC4A1AP SACK1H EDC3 EIF4EBP1 RTF1 WIPF3 CCDC86 DCAF6 MPRIP CEP290 MAP7D3 EIF4ENIF1 TMCC1 SRRT KIF20B GAN PLS3 DIAPH3 DFFA ZNF646 ASPH PUM1 AKAP1 TSHZ3 GFER ZNF296 TSNAX PRDM15 RBBP6 TAF3 RICTOR PARN PNPLA6 PPM1E UBN2 MECP2 BAHD1 SAE1 KPNA2 CIC LRRC40 PPP1R21 OSBPL6 KDM2A AHCTF1 TNRC18 APC BRD7 PSMA4 TMX1 WDR74 TPD52L2 KMT2D RTKN CWC27 PPP3CA EHMT1 ZDHHC14 UBTF GOLGA4 COIL DDX3X CRAMP1 ZSCAN29 CDC42EP4 RIF1 ZFP90 RIPK1 SLC12A4 THOC7 RNF14 SART1 GAP43 EHD1 FARP2 HMOX1 DDX18 ZNF430 NUP214 SETX EPN1 ERCC6L2 PCLAF GCC2 PTTG1 PSMA1 FNBP1L SLK AMOTL1 JADE3 CHD7 AP3B1 USP36 SAMD4A RBM27 TRIO CDC20 DOCK7 ZMAT3 WNK3 FEN1 PEX1 RRN3 LIN52 KIAA0586 ZNF689 ALKBH5 IGF2BP1 SUGT1 LEMD3 CDV3 GPKOW BCL2L13 LUC7L HOMEZ FAM76B GAS2L3 NAP1L4 BCAR1 USP9X PARP4 WDHD1 ZC3H11A HNRNPCL1 ITPRID2 RNF40 LYAR SPAST SCYL2 COPS7A AKR7A2 RAB3GAP1 WRN ASXL1 ZRANB2 RAD21 PACS1 APC2 DPM1 MAP1S NCOA6 DNAJA1 BSDC1 ORC2 MAPT PLPP6 EBNA1BP2 FTSJ3 AP4B1 NFIX TMEM131L WDR13 ZFP30 SH3GL3 RNGTT PUS7 ELOB SNRPC UMPS UBXN2B PHLDB1 CCDC120 SMC6 MBD2 CC2D1A ZNF652 SPECC1L RRP9 CTDSPL2 BRD3 SYVN1 PRCC CLCC1 TFAP4 INCENP BTF3L4 CCDC43 PAXBP1 KPNA6 CFL1 STAU1 ZFP37 USP31 TRAF7 FYCO1 TFIP11 NCAPH2 GABPA OSBPL1A PAK1 RNF213 HBS1L CBX5 ZNF48 NUDCD3 EIF2AK1 ZFP91 MAP1A NCAPG MOB4 SGO1 ICA1L ZNF511 PHC3 LSG1 PDLIM1 ANAPC4 FOXP4 CEP170B NCOA5 MORC4 PRC1 GNL3 FGD6 OCIAD1 DYNC2I1 ARID4B KRT8 CIAPIN1 THOC2 PRKAB1 SPTBN1 KIF20A WAC SFPQ WDR70 PALM2AKAP2 BOD1L1 ZXDB NOP2 MIA2 HIPK1 SH2D4A EIF4H PDLIM5 UBAP2L TES BCL11A ZC3H14 CCDC50 SNX27 PDCD4 NBAS KTN1 C18orf21 NUP88 LRRC47 PRR11 BLTP3A SPIN1 CDKN2AIP DENND4C ARHGEF16 CDCA2 NHERF2 ATF1 TDRKH FOXM1 SIK2 SNX17 ATXN7 SOX13 NHSL3 XRCC6 KLF16 SLC1A5 ZFR ASH2L DTL TDRD3 AIF1L TROAP ZC3H7A C15orf40 TDRD7 MBD1 SBF1 IRF2BP1 LRRC59 KIF7 ZNF609 HCFC1 BLTP3B CECR2 SYAP1 TTF2 LUZP1 HERC1 INTS9 MTSS2 SSH1 C3orf38 ACACA SCML2 UTP14A NIBAN2 ZNF148 ANKHD1 BCLAF1 AHNAK ZYX RANBP2 ZDHHC8 ATXN7L3 PARD3B ZNF700 RRBP1 CIZ1 ELF1 HOXA3 CDKAL1 DACH1 TAPT1 PRMT2IP PER1 C1orf52 MCMBP SETMAR ZC3H8 CSNK1A1 PRDM16 MTMR6 DCUN1D5 NELFA HOOK3 SRP68 SMARCC2 SBNO1 H1-3 MYCBP2 LRRFIP1 POM121C NDE1 SMG9 WASF2 FAM169A MORC2 CERT1 DDX39A PXDC1 PGD INA OTULIN CCT6A STXBP4 CAMSAP1 TBC1D10B CBLL1 SEPTIN7 HNRNPL MAP1B NEK4 DDX52 PCM1 MAP3K4 AFG2A MAP7D1 NFAT5 TRIM28 STAU2 FOXO3 AURKB IFT81 DSN1 POLR1F MCM9 AATF SRP72 ZNF516 MKNK1 TSC1 ARID4A RPRD2 KMT2B MYC MFAP1 ZKSCAN2 TCOF1 USP24 SNX1 BZW1 ATF6 WTAP N4BP1 ZMYND11 BTBD8 KRT17 SNX2 ANAPC5 PI4KB PDE4DIP RBM17 PRKAR2A PLEKHG2 OSBPL5 ZNF326 UBR5 ZNF444 SF3A1 RAVER2 ABI1 ZNF451 DOP1B METAP2 NDC80 HNRNPC EPRS1 MCM3AP CTNNA1 LRBA ARHGAP29 FRMD4A PIMREG RBM3 ZNF503 KIF22 PHACTR4 C2CD2L RREB1 BRD4 RAB29 C1orf35 CMTR1 SRSF11 MEN1 FAM76A ZC3H18 NVL PLEKHA5 CHD6 THRAP3 TUT1 GRWD1 ZNF580 SH3GL1 ERCC6 SUZ12 NHSL1 SNX3 KDM4A POU3F3 CENPV LSR PER2 MTCL2 FAM120A NCAPH POLR1A NCAPD2 ARHGAP17 CHAF1A MTMR1 EP300 RAB34 NOS1AP N4BP2 TCERG1 RAF1 NAP1L1 VPS18 USP8 NEFM SMARCAD1 UBN1 RLIG1 TAF8 PABPC4 CLASP2 FAU LRCH1 RPS10 MCM3 FAM193A MARCKS MTF2 TIAL1 MAGI3 TRAF3 MRTFA GORASP2 SH3RF3 HIC2 MRNIP TMEM245 FAM117A RSL24D1 POLR1D ANKS1B SALL1 DDX17 HMGN1 DENND4A MAF1 TEAD1 LBR DNAJC1 MACIR ARID1B SAFB HNRNPAB ANXA2 JAZF1 PLEKHA6 ESPN U2AF1 RAD23A PRPSAP1 MDC1 UBXN4 SMC5 NUDCD1 MEF2C VPS72 CPSF7 VTI1B CDC42BPA ARHGAP39 CHLSN SOS1 ARHGEF1 ABL2 PPP6R1 ADCY9 FOXI3 CENPC SLBP HIVEP1 SNX18 EML4 ANAPC7 YAP1 UIMC1 ZNF414 DIDO1 BRAP RPL30 DUS2 NAA30 CAAP1 SMTN NOL8 TNRC6A MPDZ FOXJ3 POU2F1 THYN1 EHBP1 PAF1 BACC1 HNRNPD BAG3 SRSF3 GATAD2B SYNE2 RAD51AP1 TBCC YARS1 SARNP KIF21A CC2D1B SCNM1 DNAJC8 IQGAP3 ZFHX4 DCP1A CDC27 NUCKS1 ZNF507 RPS17 TRIP11 RPL29 SHTN1 CTDP1 MAP7D2 GOSR2 CLASRP PRKACA VPS26B DCTN6 RRP1 SAMD4B DKC1 PIK3R4 RYBP MTPN ZNF714 NES MGA PATL1 RBM15 TCF7L2 HNRNPM CNOT3 DDX5 PALM GTPBP4 RPL3 MGRN1 RGPD5 NFATC3 PRKAR2B ALYREF USP6NL CIP2A ZFYVE21 LCOR SRA1 C17orf75 SETD5 NFIC SUDS3 ARPC5L BOLA1 ASDURF NOL10 DNTTIP2 RACGAP1 TRIP10 CDKN1A PLK1 CDC73 PHF6 OCLN MTDH STAT1 TATDN2 SH3PXD2B CFAP418 IFT54 HNRNPLL ANKLE2 KAT6B EIF4G1 TAB2 LARP7 SIK3 FANCI CORO7 KMT2C LIG3 CCDC97 PKP2 TRAK1 RAPGEF6 ZNF551 ATRIP ARFGAP3 ARHGAP5 BEND3 MMS19 SUB1 SURF6 WNK1 RAB11A PPP1R9A ZNF629 SH3RF1 RBMX2 PML ATP6V1G1 AKIRIN1 MAP4K5 HIRIP3 GIGYF2 FKBP15 ABI2 NUDC EML3 PTBP1 LEMD2 RAI1 HP1BP3 WDSUB1 TSSC4 RUSC2 CREBBP EIF3J GPATCH4 AMPD2 YJU2 CDK17 NCOA3 KIF1C PLEKHA3 TNRC6B ARAF NCOR2 LIN9 STX4 DBNL NR3C1 KIF13B EHBP1L1 NT5C2 TACC3 PHF2 ING1 GPHN BRPF1 FBXO21 TAF15 COPG1 SWI5 MYH9 ENAH MED13L PIP5K1A ASPM COBLL1 MAZ ANKZF1 SLC7A6OS EPB41L3 LIN54 EFHD2 HSPH1 CDC25A ARFIP1 NDEL1 FIP1L1 UBA3 PCNT ACBD6 EMSY JCAD TICRR SBF2 MED26 FLYWCH1 MCRIP1 NIPBL AGAP1 SELENOS SPATS2L EIF2D ZNF623 DMXL2 H2AX DYNC1LI1 ANKRD11 PHC1 NACA ZNF143 RAVER1 ZFYVE16 PWP1 ATG13 HSPB8 HDAC1 RPS27 PSMA6 EP400 NHERF1 FBRSL1 PRKCE GOLGB1 TOR1AIP1 PARP2 NSL1 PAN2 SGPP1 CALD1 DNAJC9 AKNA BIN1 CDCA8 ZNF605 ESYT2 CENPF ASMTL IRS2 CAMSAP2 MICAL3 DCAF5 PRR36 SUGP1 EPB41 FAM114A1 RCOR1 DCP2 R3HDM1 PRPH RBMX PLEKHG3 FOSL2 KLC2 POLE DNMT1 UPF3B TEX2 BOLA2 ZNF581 RABGEF1 YWHAZ MIS18BP1 SYTL1 NUP155 RBM5 PARP1 GPRIN3 NUP188 VAT1 SAMHD1 KIDINS220 HSF1 CSPP1 PBRM1 NUP50 TBCB VPS37A GARRE1 NKTR LIG1 RUBCN GNL3L ARHGEF2 GOLPH3 SCAF1 SGO2 NECAP2 ZNF500 PPP4R3B CEP164 BICD2 CUEDC1 OFD1 PLAGL2 UHRF1 PPP4R2 SNW1 ZBTB5 CRTC2 CENPU SEPTIN9 CWF19L2 RRP15 FLNB SRSF4 ZNF408 PPIL2 CBL LRRC1 TACC1 TRIOBP INO80E NOP16 SMCHD1 RIOK1 NOSIP YY1 PCF11 GPBP1 DCTN1 ATG16L1 TMED8 THOC1 TCP1 MICALL1 SH3BP5 PHF8 PABPN1 TBC1D23 LYSMD1 DNAJB4 L3MBTL2 PACC1 PROSER2 ATAD5 ZC3H7B CNOT2 ZNF573 KATNA1 IMPDH2 RPL10A TFAM MCRS1 IRF2BPL MACF1 KIF16B CD2AP NR2C2 WDCP CEP170 SP4 SON CHAF1B DBF4 ADRM1 CHD8 TBX1 WRNIP1 HDGFL3 STMN1 DDI2 EXOSC2 NCOA2 NOPCHAP1 RTN1 ZSWIM8 RFX7 UBE4B TP53BP1 INTS12 DGCR8 PATZ1 TASOR2 TJP1 SAR1A RALGAPA1 MIA3 HELLS TUBGCP3 IVNS1ABP RAB3IP SMCR8 CKAP2 SCRIB CDC23 NFATC2IP RLIM RASAL2 HSP90AA1 SKA2 C19orf44 TBCE HUWE1 GMIP USP1 APBB2 POLD3 NCOA7 NONO TBC1D12 LIN37 SYNE1 BBX PBK RBL2 SACK1D TXNL4A HECW2 USP54 NOP56 HDAC5 NCKAP5L VRK2 KLRG2 ELAVL1 ZC3HAV1 CRYBG3 SMARCAL1 MTUS1 KIF24 PPP1R13L NUDT9 DENND2B SP100 SF3B2 RPAP1 PDCD11 TLN1 H1-2 ARID2 NIN ZNF174 POGK SETD1B SLC35B2 ZNF771 SLX9 PINX1 DCAF15 HOXA9 KNL1 TLE4 GEMIN5 HNRNPH3 TUT7 OSBPL11 ATAT1 RERE CHERP NCAPD3 FOXO1 TOR1AIP2 NOAZFP KDM2B RFXAP MOGS LSM14B RABL6 STIP1 PRP4K RC3H2 ZC3H12A CLPX DOCK4 RAP1GAP2 FERMT2 CBX2 PHF20 R3HCC1L CHAMP1 VIM FGD1 SRGAP2 GPATCH8 KCMF1 GEMIN8 FAM117B TEX10 GAPVD1 CCDC66 USF2 AKAP11 MCM7 DCK ZNF8 KCTD12 RANGAP1 SF3B1 HAUS8 MCM4 C2CD2 SPART ZFAND5 SREBF2 ANKS1A EDC4 RBMXL1 NUP35 PSMF1 SETD2 PCBP2 HDGF ATG2B KAT6A EHD4 ADD2 CASP2 EIF2B2 CIT ZEB1 RNF169 PAK1IP1 TAX1BP3 DPH2 CXXC1 KLC4 ESPL1 C5orf24 AMFR CAP1 CKAP5 AKIRIN2 ATN1 LIMA1 HEATR5B ZNF146 GATAD2A SLAIN1 SMG1 MYO9B DDX46 GPBP1L1 TUBA1B DYNC1LI2 PRKCA H3-4 STRN4 SRRM2 OPTN SIRT1 RAB11FIP2 ZFC3H1 TTC4 MLLT6 ZBTB11 CDC25B PHC2 ZNF462 KIF15 CMPK1 MYO9A RIOX2 CEP350 KIF18B PANK4 BAZ1B ARHGEF17 NSMCE2 RMP64 MAP7 EFNB1 FER CASC3 RBMS2 SQSTM1 BAIAP2 KDM3B ILF3 NELFE HMGA1 KNOP1 CEP55 VEZF1 CPAP RBM41 LARP4B ATXN2L RECQL5 ZCCHC3 SEC62 TPX2 GPATCH1 PLCB3 MFF TXNDC9 MYLK RPL31 BMS1 PTPN12 ZNF101 YRDC C1orf174 TOP2B MTA2 TBC1D9B KDM4B SZRD1 USP37 SENP7 PSMA5 EYA3 TERF2IP CFDP1 VRK1 KIFC1 H1-4 OSBPL8 ZNF317 AFF4 TSC22D1 DPYSL5 RAB1A WDR43 RPS6 ZC2HC1A NIFK NOC2L PRDM12 ARCN1 SHKBP1 CDK5RAP2 ROCK2 CAMKMT KCTD5 OBI1 TMEM131 MON2 PPAN PDZD8 MAP4 SASH1 STK33 TGM3 ARHGEF10 TLK2 CALCOCO2 KRT18 FAM8A1 ERC1 DLG1 PKD2 BCL9L ZKSCAN8 EAPP TRIP6 DHX36 PPP1R35 TMCO1 ARHGAP11A MPLKIP SCAF4 PABIR1 NCOR1 SRSF5 PUF60 MARK3 NSD1 BRME1 ELF2 OTUD4 METTL3 CGGBP1 CCDC174 ELOA TAOK2 SAXO6 MRTO4 FMR1 DUS3L PPP1R12C SH2B1 MASTL HLCS PNKP EPB41L2 PARVA FKBP3 MDM2 HYPK ZNF324B ZNF106 VAPB R3HCC1 VAC14 RPL26 EIF6 MLF1 DAB2IP SPAG1 ACBD5 FOXK1 HMGB2 PSRC1 TJAP1 MCC RBMS1 MELK RBBP7 RPL13 GTF3C1 GFPT1 ARK2N ZFPM1 FBRS NKRF ZMYM4 SLMAP PRPF40A HEATR1 SASS6 MYEF2 MTREX DIP2B GTF2I MAVS RPL18 MARCHF7 BLM LMO7 KIF1A ZNF768 ZNF808 XRCC1 ICE1 BCDIN3D EAF1 ILRUN RIMS3 RBM8A ZNF217 OSER1 ZFP64 GPSM2 PHF13 GOLGA3 ZNF787 NPM1 MYBBP1A DIP2A PPP1R7 CEP85 PTPN1 SMPD4 APBA2 PHLDB2 MAPRE3 CTNND1 STIM2 RANBP1 ATXN10 PNISR GON4L PELP1 BAZ2A MAPRE1 CTTN UTP3 NR2C1 CRYBG1 AEN HMCES ZBTB10 UBA1 MCPH1 PAPOLG CCDC8 RRP1B SLC4A7 LASP1 OGFR NUP42 TMOD3 HS1BP3 FBL BRMS1 CDK18 SVIL MAP3K7 KIF14 AHDC1 AKAP9 NUMA1 BAG6 CCDC124 WASHC2A TAF9 PPP1R3D TXLNA MPHOSPH6 RBM12B PDLIM7 RAB13 PPHLN1 RPL34 YTHDF1 LARP6 PPP1R13B PPFIA1 KIAA1671 SRCIN1 ZKSCAN4 TMX2 PYM1 DIS3L2 ZBTB33 PAICS SPICE1 FUS EIF4B POLR1G PRDM2 FAM50A RPL4 BRCA1 TAF7 CREBZF CEP95 MTFR1L BORCS5 RPA1 CDR2L MARK2 MYSM1 BRIP1 IMPACT MCM2 RELCH MKI67 YLPM1 HOOK1 LRCH3 SYNJ1 MED1 FAM133B HELZ EEF1G ZBTB9 RPS2 HNRNPF RAB8A JPT2 RAPGEF2 CAMKK1 PALLD SEC16A SLC39A7 ATXN2 NUSAP1 PAX6 TSEN54 PPP1R2 DDX23 RMI1 BACH1 PRPF38B ARHGAP21 EXOC7 LGALSL LRCH2 TP53BP2 CTTNBP2NL ABL1 HIRA BUB1B RPL12 PPP6R3 SRPK2 GTSE1 CRTC1 CARMIL1 FXR1 HASPIN SHROOM1 ANLN RBM7 CAST SMAP2 CLIP1 LUC7L3 FTO RBM42 AKAP13 DDX21 MTA1 SUMO2 GTF3C4 ELAVL2 PAK2 ADD1 RIOK3 BRD2 NSD2 PPM1H ZNF644 EDF1 IL1RAP UBE2S NFIA ZFYVE9 ZNF384 RAPGEF1 PYGL KLC1 KPNA3 RSBN1 CLMN MPHOSPH9 HNRNPK MLLT3 PKP4 SIPA1L1 NET1 STT3B CREB5 SYNM PHF14 TP53 DST GIT1 UTP14C MPG TSC22D2 ARHGAP19 TMPO RB1 TSC22D4 MAP3K3 SORBS1 MAGED2 ZNF548 BICRA PRR12 XRN2 BUB1 SNRNP70 TBC1D5 CEBPG BLOC1S3 DEK BAZ2B DBN1 EHMT2 EMG1 LARP1 MACO1 AKAP12 CCDC9 AKAP10 CHTOP PPP1R18 MARK1 ANKRD54 KRTCAP2 CFAP97 PDAP1 PRPF3 POLA1 C19orf47 MRPS18B JMY AMPH FLNA REPIN1 DAB2 POLR2C SUPT6H ERCC6L ANAPC2 NUFIP2 CUX1 TNS3 VEZT NCOA1 CHEK2 DDX20 PHAX LMNB1 SP5 DDRGK1 WIPF1 SPECC1 CTCF CCNB2 RRP8 NEMP1 UBE2J1 DMAP1 TOM1 ARL6IP4 MAP3K9 DNMT3B SLC4A4 FRMD8 XIAP RECQL SSH2 ADAMTS15 ARL2BP UBR4 FZR1 SEC23IP ZNF318 KIAA1217 IFFO1 FUBP1 L3MBTL3 NGDN SAPCD2 BPNT1 NUCLEOLIN TK1 STIM1 BCL11B ZNF362 NFATC4 CHMP5 ZNF428 MEPCE HNRNPA2B1 MLLT10 SMARCA5 EPS15L1 AGAP3 KIF18A WIZ SORBS3 OTUD5 SOX6 KIAA1143 ATRX BMP2K PEBP1 RBM14 KLRC4 ADNP RIOK2 MORC3 EEF2 ZNF280C TBC1D4 RTN4 PDZRN3 NCK2 NAV1 EIF4EBP2 MPHOSPH8 XPO6 WBP11 ZFAND2B SERBP1 ARHGEF6 DHX8 UBL5 ZNF746 WDR91 ALX1 PHKA2 EIF3A HGS PARD3 CALCOCO1 KMT5A RASSF7 ANKRD27 ZNF493 CBX8 ITPKC LRRC41 GPATCH2 NTHL1 STRN EIF3E SUPT16H NCBP3 SPTY2D1 AP1AR NAPG MACROH2A2 STAC2 FUBP3 PDS5B REXO1 NCBP1 SUN1 EIF5 LNPK ERCC5 HMGN5 ARFGAP2 CDYL UBE2O NFXL1 MPP1 CCDC6 PDLIM2 AAAS ENTR1 UBXN1 UPF1 DCTN2 PUM2 GRB10 BAIAP2L1 SLX4 GMDS ZC3H15 TRIP4 RNF25 BRD8 E2F3 STIL NACC1 SCAF11 MBD4 ITGB3BP PXN CROCC PPARGC1B NOP14 LARP4 OPA1 BCR APBB1 DOK1 TAF12 DCP1B GPSM1 RBM39 ZC3H4 SCMH1 KMT2A YTHDC2 CACNB2 ATF2 BCAS3 TAB3 ARGLU1 SF3A2 PCNP DNAJC2 NASP EVL PPIG NEK9 PHIP MICAL1 PAPOLA ACBD4 ZKSCAN1 SPAG5 PKN3 LYSMD3 FOXC1 CHD1 UBA5 TSC2 MADD ZNF280D TASOR SIX4 NOLC1 DICER1 RPS6KB1 ZBTB2 MAPRE2 SKA3 HABP4 FSAF1 SMARCA4 MACROH2A1 MCM6 ATP2B1 ABRAXAS2 PALMD HSPA12A PIKFYVE NFKB2 ASXL2 NSD3 PPME1 EIF3H PPM1J CDCA5 SMARCC1 GOPC ING5 RBSN SLC16A1 AAMDC MLXIPL KIF11 TOP2A KIF4A HNRNPA1L2 USP5 VIRMA CDC25C ARHGEF12 AASDH NUP133 PRRC2A SLC20A2 RAD18 ZNF74 ZNF740 ADIPOR2 ZC3H6 PUS3 FLCN PRRC2C NEDD1 CDT1 SET RAB3IL1 CNBP C1orf198 NAA10 CENPE TNIP1 POLDIP3 ZNF800 UBAP1 ZNF544 HECTD4 CINP SMARCD2 ARHGAP35 EIF4G3 IQSEC1 PGRMC1 OXSR1 MTX3 HTATSF1 INPP5F SACK1B CARHSP1 MIS18A CDCA7L RGPD1 BPTF HNRNPH2 USP47 ACBD3 PSIP1 ATAD2 MARF1 RSF1 BCL9 VPS8 NOB1 UBXN7 CABLES1 POLA2 NOP58 TRIP12 PCBP3 NOP53 SLU7 ZC3HC1 SMARCE1 NEFL RAB11FIP1 CDCA3 REPS1 PTPN14 LMNB2 STRN3 PRR14 EIF5B RBM26 ZNF638 ZNF282 HNRNPR THAP4 ARHGAP12 CDK12 CCDC77 ANAPC1 TANC1 MSH6 MRTFB ESS2 TRNT1 ZNF316 CHORDC1 OSBPL3 PTPN13 ZCCHC17 ZNF658 DCAF1 SSRP1 SHROOM2 ZNF593 FOXK2 CCDC88A KCTD2 H3-3A DBR1 CEP97 MATR3 ZMYND8 DHX16 WDFY3 TOP1 FHIP1B LPP HYCC2 MYBL2 CDC42EP1 YTHDC1 CAMK2D MMACHC EIF3B BTF3 ESF1 MTFR2 DOT1L ZMYM3 CEP43 TACC2 LIMD1 ANKRD17 BLZF1 RILPL1 HNRNPU PHRF1 SNX4 RBM10 PCBP1 BUD13 RBM22 ARHGEF26 RNF214 BRWD1

Column: mmc3.xlsx-Hypo-phosphorylated-Gene_Symbol
Genes (11): PRRC2A ZNF692 ZFP91 TIAM1 CD2AP PPP2R5A PPP2R5E MAST2 IWS1 GPATCH8 MCM3

Column: mmc4.xlsx-Common_compared_to_DEPOD-Gene_Symbol
Genes (28): APC RAF1 RPS6KB1 MAP3K7 PXN CAD PAK1 VIM BMPR2 NHERF1 CHEK2 PACS1 MAPT PRKCA KRT8 MYC PRKACA BCAR1 RB1 RACGAP1 EEF2 TP53 RBL2 PRKCD ELF1 MDM2 CHEK1 PLK1
